Paper: PMC6896204
Source: Rummagene, which extracts columns of genes from supplementary tables. Genes are given as human symbols even where the study used another organism, and not in the table's order.

Column: cancers-11-01745.nxml--Target
Caption: 3, cytoskeletal adaptors (Table 4), kinases (Table 5), intracellular mediators (Table 6), transcription factors (**Table 7**)  Transcription Factors and Cofactors. This table describes transcription factors and cofactors that influence gene expression required for actions of EMP in their respective systems. Candidates that exhibit clinical correlation with lymph node metastasis are shown in boldGLI1FOXM1TAZYAPHSF1FOXC1BHLHA15, DirectKLF8, IndirectP73, DirectPRRX1TRIM28ETS1NFE2L2PDX1BCL9LETV1EPAS1SIX1GRHL2GATA6
Genes (14): BCL9L ETS1 ETV1 FOXC1 FOXM1 GATA6 GLI1 GRHL2 HSF1 NFE2L2 PDX1 PRRX1 SIX1 YAP1
